Paper: PMC8101792
Gene lists read by software from the paper's tables and supplementary files (Rummagene). Names were converted to human gene symbols, whatever the organism studied; row order is not kept.

Column: mmc2.xlsx-Sheet1-Gene
Caption: further investigated for memory gene signatures. On the basis of expression of key genes (**Tables S5**)  Table S5. Top 10 most differentially expressed genes per transcriptional cluster, related to Figure 2Significance is indicated by adjusted p value. ∗Cluster 1 only expressed 8 genes above the significance threshold
Genes (143): MT-ND4L, MZB1, PKM, LGALS3, PLAAT4, YBX3, HVCN1, EEF1B2, RPS6, ANTKMT, MS4A7, SLC35B1, NICOL1, JUN, CALU, MT-CO3, RPS25, HLA-DQA1, ACTB, RHOC, MEF2C, B2M, TUFM, MT-CO1, SLC7A7, TMEM106C, RHAG, NAGA, NIBAN3, CALHM6, CTSD, TNFRSF13B, TMEM156, STAT1, CD79B, TSC22D3, SMARCB1, CTSH, IFI6, HLA-DPB1, LITAF, S100A11, RPS26, UBC, DUSP1, IFITM2, HCK, CCR7, CCDC88A, AAK1, H3-3A, PRDM1, FKBP11, COA3, CD79A, PRDX4, LCP2, HLA-DRB1, RPS4Y1, PFDN5, FCRL2, RPS3, RPS24, ZFP36L2, RPS11, CD27, MT-ATP8, AQP3, HLA-DQB1, MT-ND1, ITGB1, TXNDC5, POU2AF1, BTG1, COXFA4, RPLP1, HLA-DRB5, SAT1, GAPDH, RPLP2, MT-ND5, MT2A, OSTC, PLSCR1, SARAF, ARL6IP5, ALDH2, ISG15, UQCRH, FCRL5, YWHAE, RPL32, MFF, RPS15A, TPT1, TPST2, PDLIM1, PPP1CA, MX1, FNDC3B, MT-CYB, GBP2, MYD88, SDF2L1, RHOB, RGS2, GOLGB1, MT-ND6, EIF2AK2, RPL14, IFI27, CXCR4, MT-ND3, MRPL24, DNAJB11, IFI27L1, IFITM1, MT-CO2, HLA-DPA1, DERL3, OAS1, RNF144B, H3-3B, FOS, MRPL27, DUSP2, ATP5F1B, XAF1, ANXA4, PDE4D, CD38, SRPRB, DENND10, SELL, PLAC8, MX2, RPL9, MTMR14, HLA-DRA, EPSTI1, DDIT4, ACTG1, CD82
